Paper: PMC7260216
Gene lists read by software from the paper's tables and supplementary files (Rummagene). Names were converted to human gene symbols, whatever the organism studied; row order is not kept.

Column: 41467_2020_16498_MOESM4_ESM.xlsx-Figure_2b-Trophic; 41467_2020_16498_MOESM4_ESM.xlsx-Figure_3a-Trophic; 41467_2020_16498_MOESM4_ESM.xlsx-Figure_3b-Trophic; 41467_2020_16498_MOESM4_ESM.xlsx-Figure_3c-Trophic; 41467_2020_16498_MOESM4_ESM.xlsx-Figure_3d-Trophic; and 16 more
Genes (5): A4GALT, GC, HTT, MITF, SI
